Gene lists read by software from the paper's tables and supplementary files (Rummagene). Names were converted to human gene symbols, whatever the organism studied; row order is not kept.

Genes (9): EGR1 CST3 DKK1 ENG VEGFA HGF PLAUR IL6 SPP1
Column: 41598_2020_79353_MOESM1_ESM.docx-0-Primers
Caption: solubility and/or low purity by LC–MS/MS analysis. Thus, the remaining 95 peptides (Supplementary Table **S1**)  Supplementary Information

Paper: PMC7806982
